Paper: PMC11562847
Gene lists read by software from the paper's tables and supplementary files (Rummagene). Names were converted to human gene symbols, whatever the organism studied; row order is not kept.

Column: bib-24-1346finalversion-supplementary_material_bbae590.docx-0-Gene
Genes (19): UTY, CTNNB1, PTEN, NCOR1, KMT2C, KDM5D, PPP6C, IGF1R, BRCA1, CHEK2, EIF1AY, KMT2D, KRAS, BRCA2, PIK3CA, FAT4, NRAS, NF1, ATM
